Paper: PMC9962445
Gene lists read by software from the paper's tables and supplementary files (Rummagene). Names were converted to human gene symbols, whatever the organism studied; row order is not kept.

Column: life-13-00434.nxml--Gene
Caption: in a gene potentially involved in HLH pathogenesis via disruption of NK cell function (**Table 3**)  Immunodeficiency genetic panel resultsG6PDPEPDDOCK2ERCC6L2FANCAFCHO1G6PC3RBCK1RTEL1SAMD9LUNC45A
Genes (11): RTEL1 G6PC3 FANCA SAMD9L PEPD FCHO1 G6PD DOCK2 UNC45A RBCK1 ERCC6L2
